Paper: PMC9536266
Gene lists read by software from the paper's tables and supplementary files (Rummagene). Names were converted to human gene symbols, whatever the organism studied; row order is not kept.

Column: jciinsight-7-161370-s218.xlsx-Table_S2E-SRB_Gene
Caption: Supplemental table 2
Genes (14): IL6ST ELK4 PTEN PTPRD TMPRSS2 SEL1L3 LSAMP TP53 AR ETV1 MYC ERG PRKDC FOXA1

Column: jciinsight-7-161370-s217.xlsx-Table_S1D-gene_name
Caption: Supplemental table 1
Genes (7): FOXA1 PTEN SPOP CDK12 RB1 TP53 AR
